Source: Rummagene, which extracts columns of genes from supplementary tables. Genes are given as human symbols even where the study used another organism, and not in the table's order.

Genes (7): CXCL8 TIRAP SARM1 SIGIRR HMGB1 IRAK2 LY96
Column: pone.0124298.s005.docx-0-Gene; pone.0124298.s006.docx-0-Gene; pone.0124298.s007.docx-0-Gene
Caption: 2, TLR 6 and IL8 showed the same pattern though just in the chorion (**S5 Table**)  The relationship between gene expression and gestational age without inflammation (PTL-CA and TSL-CA).Least squares linear regression (p<0.05) was used. Expression normalised to GapDH. Gene expression assessed by fold change (2ΔΔCT).(DOCX)  Click here for additional data file

Genes (84): PELI1 IFNG TLR9 REL HMGB1 CD86 HRAS HSPD1 ELK1 TLR5 IL1A CASP8 IL10 IFNB1 IL12A MAPK8 LTA IRAK2 CD180 LY86 CD14 CXCL10 PPARA NR2C2 TRAF6 BTK MAP3K7 TNF TLR8 TLR7 CCL2 CLEC4E TLR2 NFKBIA TIRAP TLR4 NFKBIL1 LY96 CD80 ECSIT IL6 TICAM1 IFNA1 TAB1 UBE2V1 EIF2AK2 IL2 TLR6 CSF3 RIPK2 MAP3K1 MAP4K4 MAP2K3 TLR3 TLR10 MYD88 RELA CSF2 MAP2K4 PTGS2 IRF1 FOS FADD JUN NFKB2 SIGIRR IL1B CXCL8 TNFRSF1A NFRKB TBK1 IRAK1 UBE2N CHUK PRKRA MAPK8IP3 IRF3 SARM1 TLR1 IKBKB NFKB1 HSPA1A TICAM2 TOLLIP
Column: pone.0124298.s003.docx-0-Gene; pone.0124298.s001.docx-0-Gene
Caption: gene showing changes. The full signalling array analysis can be found. (S1, S2 and **S3**)  Signalling array analysis: PTL+CA vs PTL-CA.Mean expression values shown. Students t-test used to test for significance (p<0.05). Expression normalised to GapDH. Gene expression assessed by fold change (2ΔΔCT).(DOCX)  Click here for additional data file

Genes (11): TLR2 TIRAP HMGB1 SIGIRR LY96 IRAK2 TLR6 TLR4 SARM1 TLR1 CXCL8
Column: pone.0124298.s004.docx-0-Gene
Caption: and TLR 4 (18.4 fold increase; p = 0.008) in the amnion of PTL-CA (**S4 Table**)  Gene expression: PTL-CA vs TSL-CA.Mean expression values shown. Students t-test used to test for significance (p<0.05). Expression normalised to GapDH. Gene expression assessed by fold change (2ΔΔCT).(DOCX)  Click here for additional data file

Genes (72): TLR1 TOLLIP REL IL6 PELI1 MAP3K1 TLR2 NFKBIL1 SARM1 RIPK2 MAP3K7 LTA HRAS RELA UBE2V1 FADD MAP2K3 HSPD1 TLR4 UBE2N NFKB1 CXCL8 LY86 HSPA1A TICAM2 TNFRSF1A PRKRA ELK1 SIGIRR NFRKB TLR9 IL12A IL1A NFKBIA FOS IFNA1 IL10 TLR5 NR2C2 NFKB2 TLR6 CD180 MYD88 IRAK1 TBK1 MAPK8IP3 MAPK8 IRF3 IRAK2 IFNG PTGS2 PPARA TLR7 IL2 LY96 TIRAP IKBKB TLR3 JUN IL1B TRAF6 IRF1 MAP2K4 IFNB1 TLR10 TNF ECSIT MAP4K4 TLR8 HMGB1 TICAM1 TAB1
Column: pone.0124298.s002.docx-0-Gene
Caption: were 3 gene showing changes. The full signalling array analysis can be found. (S1, **S2**)  Signalling array analysis: PTL-CA vs TSL-CA.Mean expression values shown. Students t-test used to test for significance (p<0.05). Expression normalised to GapDH. Gene expression assessed by fold change (2ΔΔCT).(DOCX)  Click here for additional data file

Paper: PMC4429010
